Paper: PMC6778067
Source: Rummagene, which extracts columns of genes from supplementary tables. Genes are given as human symbols even where the study used another organism, and not in the table's order.

Column: 41598_2019_50877_MOESM2_ESM.xlsx-Chip-Seq_121_genes-GeneSymbol
Caption: a higher expression level in autophagic and lysosomal proteins. As shown in Supplementary Fig. S**1**  Supplementary Data gene set 1
Genes (121): PSMA3, ZNF148, CD83, FAM219A, ZFAT, CMPK1, MTF2, EHMT1, MAFG, ACO1, FECH, RAB35, DENND4C, CAMK2D, TXN, NUMBL, BRD2, RCAN1, HTATIP2, PPIF, KEAP1, GSTP1, COL24A1, TMEM121, TLNRD1, FTH1, STXBP4, ZNF3, PLA2G6, TXNRD1, TEC, P2RY10, TMEM245, RNF220, GCNT3, SAR1B, KCNN3, IRF2, TNFRSF1A, PIR, LRP8, DUSP5, EIF4G3, PRDX1, ME1, PRKACB, SRXN1, SLAMF7, SEMA7A, CLIP4, GPNMB, NFE2L2, NUP153, TBXAS1, PPARGC1B, ABCC5, PRKCB, AZIN1, VEZF1, BICDL1, GCLM, TFE3, NHSL3, NQO1, MFSD11, ADO, RASSF6, PIP5K1C, GDF15, PMAIP1, ACTR10, SSH1, FTL, IPO7, GPI, CDK6, RAB10, IFT74, RFFL, AKIRIN2, HMOX1, ABCB6, GSR, LRRC8D, ILRUN, AIFM2, DNAJA2, CASC3, PLAAT2, PGRMC2, SEC61B, ARRDC3, UBE2E2, NPLOC4, UNKL, DAD1, TNFRSF8, HGD, ARID3A, SQSTM1, CD27, MPPE1, YWHAG, DUSP2, VCP, TANK, TSC22D1, MYC, IGF2R, SLC7A11, GCLC, SLC3A2, DCUN1D4, EPB41, EXOC7, WDR81, RXRA, TKT, STARD13, DST, CPEB3
